Source: Rummagene, which extracts columns of genes from supplementary tables. Genes are given as human symbols even where the study used another organism, and not in the table's order.

Genes (5): IPPK, SLC7A1, SRSF10, TNFRSF19, ZMYM4
Column: SRT-30-e13800.nxml-TABLE_2-Gene

Paper: PMC11197030
